Paper: PMC11163809
Gene lists read by software from the paper's tables and supplementary files (Rummagene). Names were converted to human gene symbols, whatever the organism studied; row order is not kept.

Column: 13027_2024_Article_588.nxml-Table_1-Gene
Genes (8): ACTB ASPH EPAS1 GUSB HIF1A P4HA1 SLC2A1 VEGFA
